Paper: PMC7443569
Source: Rummagene, which extracts columns of genes from supplementary tables. Genes are given as human symbols even where the study used another organism, and not in the table's order.

Column: fcell-08-00686.nxml--Human_orthologs
Caption: In the original article, there were six minor mistakes in **Table 1**  Intrinsic factors and glial-derived extrinsic signals influencing cell decisions in Drosophila and mammalian neurogenic nichesHOXA6HOXC6HOXA11HOXD11HOXB7ASCL1ACSL2ATOH7TGFβR1BTBD18CASZ1DACH1BMP2HOXC4SOX12SOX14SOX21DLX1DLX6RELARELBMSX2EN1EGFRPAX6GRHL1PAX3SHHDHHMEIS1MEIS2IKZF5IGF2BP1IGF2BP2IGF2BP3GSX1ZBTB7ABCL6HOXA1HOXB1SIX3SIX6RAXPOU2F3HOXA2HOXB2NR2F2HOXA5FOXG1HNRNPRSYNCRIPNR2E1HOXB6NKX2-2VSX2WNT1INHBAINHBB–GPC4IGF1/2BMP7TGF-αHSPG2Drosophila orthologsCasCG9650DllemsDoc14E-TermSlp2indHbtrxpanamosatotapscrosvpeyvvlpumdveSox102Fgrozfh1opadilp2SerTspwg
Genes (59): IGF2BP1, IGF2BP2, INHBA, BMP2, SOX14, HOXB1, EGFR, IKZF5, SHH, HOXA1, GRHL1, HSPG2, HOXA5, PAX6, RELA, PAX3, NR2E1, MSX2, HOXB6, VSX2, DLX1, SIX6, MEIS1, EN1, BMP7, HOXA11, DHH, WNT1, NKX2-2, ZBTB7A, HOXA6, HOXB2, RAX, SOX21, ATOH7, DLX6, SOX12, SYNCRIP, NR2F2, BTBD18, RELB, HNRNPR, IGF2BP3, HOXB7, SIX3, GSX1, HOXA2, DACH1, FOXG1, INHBB, BCL6, HOXD11, GPC4, HOXC4, ASCL1, CASZ1, MEIS2, POU2F3, HOXC6
